Source: Rummagene, which extracts columns of genes from supplementary tables. Genes are given as human symbols even where the study used another organism, and not in the table's order.

Genes (1737): A1BG, A2M, A2ML1, A4GALT, AARS1, AARSD1, ABHD10, ABLIM3, ABO, ACAA1, ACADM, ACADSB, ACADVL, ACAN, ACAT1, ACAT2, ACE, ACOT13, ACOT8, ACOX1, ACP1, ACP5, ACP6, ACTA2, ACVRL1, ACY1, ADA, ADA2, ADAM15, ADAM23, ADAM8, ADAMTS13, ADAMTS15, ADAMTS16, ADAMTS5, ADAMTS8, ADAMTSL1, ADAMTSL2, ADGRB3, ADGRE2, ADGRE5, ADGRF5, ADGRG1, ADH1A, ADH1C, ADH4, ADH5, ADH6, ADH7, ADIPOQ, ADM, ADSS1, AFM, AFP, AGAP2, AGRN, AGRP, AGT, AGXT, AHCY, AHSG, AIF1L, AKR1A1, AKR1B1, AKR1C1, AKR1C4, AKR7A2, AKR7A3, AKT3, ALAD, ALCAM, ALDH1A1, ALDH3A1, ALDH6A1, ALDOB, ALDOC, ALKBH3, ALPG, ALPP, AMN, AMY2A, AMY2B, ANG, ANGPT1, ANGPT2, ANGPTL1, ANGPTL2, ANGPTL3, ANGPTL7, ANKRD27, ANPEP, ANTXR2, ANXA11, ANXA2, ANXA4, ANXA5, AOC1, AOC3, AP1G2, AP2A2, APBB1IP, APCS, APMAP, APOA4, APOA5, APOB, APOBEC3G, APOC3, APOE, APOF, APOH, APOL1, APOL3, APP, APRT, ARB2A, AREG, ARFIP1, ARG1, ARG2, ARHGAP45, ARHGEF25, ARPC1B, ARSA, ARSB, ARSK, ART3, ART4, ASAH2, ASF1A, ASGR1, ASL, ASPH, ASPN, ATOX1, ATP1B2, ATP5IF1, ATRN, ATXN10, ATXN3, AXIN1, AXL, AZGP1, B3GALT6, B3GAT3, B3GLCT, B3GNT8, B4GALT1, B4GALT2, B4GALT6, B4GAT1, BAG3, BAIAP2, BANK1, BCAM, BCAN, BCAT2, BCHE, BDH2, BDNF, BET1L, BID, BIN1, BIN2, BLMH, BLVRB, BMP6, BMPER, BOC, BOLA1, BOLA3, BPHL, BPI, BPIFB1, BPNT2, BRSK2, BSG, BST1, BST2, BTC, BTD, BTNL9, C1QA, C1QC, C1QTNF3, C1QTNF5, C1QTNF9, C1R, C1RL, C1S, C1orf198, C2CD2L, C3, C4BPA, C5, C6, C7, C8G, C9, CA1, CA10, CA12, CA13, CA3, CA4, CA5A, CA6, CA8, CABLES2, CADM1, CALCA, CALCB, CALCOCO1, CALCOCO2, CAMKK1, CAMP, CANT1, CAPG, CAPN2, CARD9, CASP3, CASP8, CASS4, CAT, CBLN1, CBLN4, CBR1, CBR3, CC2D1A, CCDC126, CCDC134, CCDC80, CCL13, CCL14, CCL15, CCL16, CCL17, CCL18, CCL2, CCL20, CCL22, CCL23, CCL24, CCL25, CCL26, CCL27, CCL3, CCL3L1, CCL4, CCL5, CCL7, CCL8, CCM2, CCN1, CCN2, CCN3, CCN4, CCNH, CCS, CD109, CD14, CD163, CD164, CD177, CD1C, CD200, CD200R1, CD207, CD209, CD22, CD244, CD274, CD276, CD28, CD300A, CD300C, CD300E, CD300LF, CD300LG, CD302, CD33, CD38, CD4, CD40, CD46, CD48, CD55, CD58, CD59, CD5L, CD6, CD63, CD68, CD69, CD7, CD72, CD74, CD79B, CD83, CD8A, CDC27, CDCP1, CDH17, CDH2, CDH5, CDH6, CDHR2, CDHR5, CDKN1A, CDNF, CDON, CEACAM5, CEACAM8, CEL, CELA2A, CELA3A, CEMIP2, CEP20, CEP43, CERT1, CES1, CES2, CES3, CETN3, CFD, CFH, CFHR2, CFHR3, CFHR4, CFHR5, CFI, CGREF1, CHAC2, CHAD, CHGA, CHGB, CHI3L1, CHIT1, CHL1, CHMP1A, CHMP2B, CHRD, CHRDL2, CHST15, CHST4, CHST9, CIAPIN1, CINP, CKAP4, CKM, CKMT2, CLEC10A, CLEC11A, CLEC12A, CLEC1A, CLEC1B, CLEC3B, CLEC4A, CLEC4C, CLEC4D, CLEC4G, CLEC6A, CLEC7A, CLIC5, CLIP2, CLN5, CLPS, CLSTN1, CLSTN2, CLUL1, CMBL, CNDP1, CNN1, CNP, CNPY4, CNRIP1, CNTFR, CNTN1, CNTN2, CNTN3, CNTN4, CNTN5, CNTNAP2, COCH, COL10A1, COL15A1, COL18A1, COL2A1, COL4A1, COL6A1, COL6A2, COL6A3, COL9A1, COLEC10, COLEC11, COLEC12, COMP, COMT, CPA1, CPA4, CPB1, CPB2, CPE, CPLX1, CPM, CPN2, CPNE1, CPOX, CPPED1, CPQ, CPVL, CPXM1, CPZ, CR1, CR2, CRABP2, CRACR2A, CRADD, CRAT, CREG1, CRELD1, CRELD2, CRH, CRHBP, CRIP2, CRIPTO, CRISP2, CRLF1, CRNN, CROT, CRP, CRTAC1, CRTAM, CRYBB1, CRYGD, CRYZ, CSF1, CSF2RB, CSGALNACT2, CSRP1, CST1, CST2, CST3, CST4, CST5, CST6, CST7, CSTB, CTRB1, CTRC, CTSB, CTSC, CTSD, CTSF, CTSL, CTSO, CTSS, CTSV, CTSZ, CX3CL1, CXADR, CXCL1, CXCL10, CXCL11, CXCL12, CXCL13, CXCL14, CXCL16, CXCL5, CXCL6, CXCL8, CXCL9, CYB5D2, CYTL1, DAPP1, DARS1, DBI, DCBLD2, DCLK1, DCXR, DDC, DDT, DDX19A, DDX19B, DECR1, DECR2, DEF6, DEFA5, DEFB1, DFFA, DKK1, DKK3, DKKL1, DLD, DLK2, DLL1, DNAJB1, DNAJB11, DNAJB12, DNAJB4, DNAJB6, DNAJC10, DNAJC30, DNER, DNMBP, DNPH1, DPEP1, DPEP2, DPP4, DPP6, DPP7, DPT, DPY30, DRAXIN, DSC2, DSCAM, DSG2, DSG3, DSG4, DTD1, DTD2, DTX3, DTYMK, DUSP28, DUT, DYNLL2, EBI3, ECH1, ECHS1, ECI2, ECM1, EDAR, EFEMP1, EFNA1, EFNA3, EFS, EGF, EGFL7, EGFLAM, EGFR, EGLN1, ELANE, ELMO1, ELOA, ENAH, ENDOU, ENG, ENGASE, ENO1, ENO3, ENPEP, ENPP2, ENPP5, ENPP6, ENPP7, ENSA, ENTPD1, ENTPD5, ENTPD6, EPB41, EPHA1, EPHA10, EPHA2, EPHA4, EPHB1, EPHB2, EPHB4, EPHB6, EPS8L2, ERAP1, ERAP2, ERBB2, EREG, ERLEC1, ERN1, ERO1B, ERP44, ESAM, ESD, ESM1, ESS2, ETFA, EVA1C, EVL, F11, F11R, F13B, F2, F2R, F5, F7, FABP1, FABP2, FABP4, FABP5, FABP6, FABP9, FAH, FAHD1, FAIM, FAM151A, FAM162A, FAM171B, FAM177A1, FAM20A, FAM20B, FAM234B, FAM3B, FAM3D, FAP, FAS, FASLG, FASN, FBLN1, FBLN5, FBP1, FBP2, FCAR, FCER2, FCGR2A, FCGR2B, FCGR3B, FCMR, FCN1, FCN2, FCRL1, FCRL2, FCRL3, FCRL4, FCRL6, FCRLB, FER, FES, FETUB, FGF2, FGF21, FGF23, FGF5, FGF7, FGFBP1, FGFR1, FGFR2, FGFR3, FGG, FGL1, FH, FIS1, FJX1, FKBP1B, FKBP4, FKBP5, FLII, FLRT2, FLRT3, FMOD, FN1, FOLH1, FOLR2, FOXO1, FRZB, FST, FSTL1, FSTL3, FTCD, FUCA1, FUT3, FUT5, FUT8, FXYD5, GAA, GALNT10, GALNT13, GALNT16, GALNT2, GALNT3, GALNT7, GALP, GAS1, GAS6, GATM, GBP1, GC, GCDH, GCKR, GCLM, GCNT1, GDF15, GDNF, GFER, GFRA1, GFRA2, GFRAL, GGH, GGPS1, GGT1, GGT5, GHR, GKN2, GLB1, GLCE, GLIPR2, GLO1, GLRX, GLRX2, GLRX3, GLT8D2, GLTPD2, GLYAT, GMPR, GMPR2, GNLY, GNMT, GNPDA1, GNPTG, GNRH2, GOLM1, GP2, GP5, GP6, GPA33, GPC1, GPC5, GPC6, GPCPD1, GPD1, GPNMB, GPR37, GPX7, GRAMD1C, GREM1, GRHPR, GRK5, GRN, GRPEL1, GSN, GSR, GSS, GSTA1, GSTA3, GSTO1, GSTP1, GSTT2B, GSTZ1, GUCA2B, GUK1, GXYLT1, GZMA, GZMB, GZMH, GZMK, GZMM, H6PD, HADH, HAGH, HAPLN1, HAPLN4, HAVCR1, HAVCR2, HBQ1, HBZ, HCLS1, HDGF, HDGFL3, HDHD2, HDHD3, HEBP1, HEXB, HEXIM2, HGD, HGF, HGFAC, HHIP, HIBCH, HMBS, HMOX1, HNMT, HOMER2, HP, HPGDS, HPSE, HRG, HS3ST3B1, HS6ST1, HSD17B14, HSF1, HSP90B1, HSPG2, HTATIP2, HTRA1, HYAL1, HYOU1, ICAM1, ICAM3, ICAM4, ICAM5, IDH1, IDI1, IDI2, IDUA, IFI16, IFNAR1, IFNGR1, IFNGR2, IFNL1, IFNLR1, IGDCC4, IGF1R, IGF2R, IGFALS, IGFBP1, IGFBP2, IGFBP3, IGFBP5, IGFBP6, IGFBP7, IGFBPL1, IGFLR1, IGLL1, IGLON5, IGSF3, IGSF8, IHH, IL10, IL10RB, IL11RA, IL12B, IL12RB1, IL12RB2, IL15RA, IL16, IL17B, IL17D, IL17RB, IL17RD, IL18, IL18BP, IL18R1, IL18RAP, IL1R1, IL1R2, IL1RAP, IL1RN, IL22RA1, IL22RA2, IL23R, IL27, IL27RA, IL2RA, IL2RB, IL32, IL33, IL33R, IL34, IL36R, IL4R, IL5RA, IL6R, IL6ST, IL7R, IL9, IMPA1, INHBB, INHBC, INPP5B, INSL5, IPCEF1, IQGAP2, IRAG1, IRAK4, IRF3, ISCU, ISG15, ISLR2, ISOC1, ITGA11, ITGA2, ITGA6, ITGAM, ITGAV, ITGB2, ITGB5, ITGB6, ITGB7, ITIH1, ITIH2, ITIH3, ITIH4, ITLN1, ITPKA, IVD, KAZALD1, KCNAB2, KDR, KEL, KIAA1549L, KIAA2013, KIR2DL4, KIR2DL5A, KIRREL2, KIT, KITLG, KL, KLB, KLK1, KLK10, KLK11, KLK12, KLK13, KLK14, KLK3, KLK4, KLK7, KLK8, KLKB1, KLRB1, KLRD1, KLRK1, KNG1, KPNA6, KREMEN1, KRT20, KRT5, KYAT3, KYNU, LACTB2, LAG3, LAIR1, LAIR2, LAMA4, LAMC2, LAMP3, LANCL1, LARGE1, LAYN, LBP, LCN1, LCT, LDHA, LDHC, LDLRAP1, LEAP2, LECT2, LEFTY2, LEP, LEPR, LGALS1, LGALS2, LGALS3, LGALS3BP, LGALS4, LGALS8, LGALSL, LGMN, LGR4, LIFR, LILRA2, LILRA3, LILRA4, LILRA5, LILRA6, LILRB1, LILRB2, LILRB3, LILRB5, LIMA1, LIPN, LMAN2L, LMNB1, LPA, LPL, LPO, LRIG1, LRIG3, LRP11, LRP12, LRP4, LRP8, LRPAP1, LRRC15, LRRN1, LSAMP, LSP1, LTBP2, LTBP3, LTBR, LTF, LUM, LXN, LY6D, LY75, LY9, LY96, LYAR, LYPD3, LYPD8, LYPLAL1, LYVE1, LYZ, LZIC, MAD1L1, MAGI2, MAN1A2, MAN1C1, MANBA, MANEA, MANF, MANSC1, MANSC4, MAP4K5, MAPK12, MAPK13, MAPK9, MAPRE2, MARCO, MASP1, MATN2, MATN3, MATN4, MAVS, MAX, MBL2, MCAM, MCEE, MCF2L, MCL1, MDGA1, MEGF10, MEGF9, MEP1B, MEPE, MERTK, METAP1, METTL24, MFAP2, MFAP4, MFGE8, MFNG, MGAT1, MGAT2, MGAT4B, MGAT4C, MGLL, MGMT, MGP, MIA, MITD1, MLYCD, MMAB, MME, MMP1, MMP10, MMP12, MMP13, MMP16, MMP19, MMP3, MMP7, MMP8, MMP9, MPHOSPH8, MPI, MPO, MPPED2, MRC1, MRC2, MSR1, MSRA, MST1, MSTN, MTHFD2, MTHFS, MTHFSD, MTIF3, MTMR6, MTPAP, MTRF1L, MUC13, MUC16, MX1, MXRA7, MXRA8, MYBPC1, MYDGF, MYOC, MYORG, MYZAP, NAAA, NADK, NAGK, NAGLU, NAGPA, NANS, NAP1L4, NAPG, NAXE, NBL1, NBN, NCAM1, NCAM2, NCAN, NCR1, NCS1, NDE1, NDRG3, NDST1, NECTIN2, NECTIN4, NEK7, NELL1, NEO1, NETO1, NFASC, NFKB1, NFKBIE, NFU1, NHEJ1, NID2, NINJ1, NIT2, NLGN1, NLGN2, NMB, NME4, NMNAT1, NMRAL1, NMRK1, NNMT, NOG, NOTUM, NPL, NPNT, NPPA, NPPB, NPTX1, NPTX2, NPTXR, NPW, NQO1, NRP1, NRP2, NRTN, NSF, NSFL1C, NT5C, NT5C2, NT5C3A, NT5C3B, NT5DC3, NT5E, NT5M, NTF3, NTM, NTN1, NTN4, NTRK2, NTRK3, NUB1, NUCB2, NUDCD3, NUDT12, NUDT2, NUDT5, NUDT9, OAF, OAS1, OBP2B, ODAM, OGN, OLFM1, OLFM2, OLFM3, OLFML3, OMG, ORM1, OSCAR, OSMR, OVCA2, OXT, P4HB, PACSIN3, PADI2, PADI4, PAEP, PAG1, PAM, PAMR1, PAPPA, PARP1, PARVA, PATE4, PBLD, PC, PCBD1, PCDH1, PCDH17, PCNP, PCOLCE, PCOLCE2, PCSK1, PCSK2, PCSK7, PCSK9, PCYOX1, PDCD1LG2, PDCD5, PDCD6, PDCD6IP, PDE3A, PDE4A, PDE5A, PDGFC, PDGFD, PDGFRA, PDGFRB, PDIA5, PDK1, PDK2, PDLIM1, PDLIM4, PEAR1, PEBP1, PECR, PENK, PF4, PF4V1, PFKFB2, PFKM, PGF, PGLYRP1, PGLYRP2, PGLYRP3, PGM1, PGM2, PGP, PHPT1, PIGR, PIK3AP1, PIK3IP1, PILRA, PILRB, PIP, PIP4K2A, PKLR, PKP2, PLA2G12B, PLA2G15, PLA2G1B, PLA2G2A, PLA2G7, PLA2R1, PLAT, PLAU, PLAUR, PLCG2, PLD3, PLEK, PLEKHA1, PLEKHA7, PLG, PLOD2, PLTP, PLXDC1, PLXDC2, PLXNA1, PLXNA4, PLXNB2, PLXNC1, PLXND1, PMEL, PMM1, PMM2, PNLIPRP1, PNLIPRP2, PODXL, POFUT1, POFUT3, POGLUT1, POGLUT3, POLI, POLM, POMGNT2, PON1, PON2, PON3, POR, POSTN, PPA1, PPCDC, PPCS, PPFIA1, PPIC, PPID, PPIE, PPIL1, PPP1R14A, PPT1, PRCP, PRDX1, PRDX3, PRDX5, PRDX6, PRELP, PREP, PRKCA, PROK1, PROK2, PROS1, PRPSAP1, PRPSAP2, PRSS2, PRSS22, PRSS27, PRSS3, PRSS57, PRSS8, PRTFDC1, PRTG, PRTN3, PRXL2A, PSAP, PSAPL1, PSG1, PSG3, PSG7, PSMB1, PSMB4, PSMD9, PSME2, PSMG3, PSRC1, PTGDS, PTGES2, PTGFRN, PTGR1, PTGR3, PTHLH, PTK7, PTN, PTPRF, PTPRJ, PTPRM, PTPRN2, PTPRS, PTPRU, PTS, PTX3, PVALB, PVR, PXDN, PXN, PZP, QDPR, QPCT, QPCTL, QSOX1, QSOX2, RAB1A, RAB21, RAB22A, RAB31, RAB6B, RAD1, RALB, RAP1GDS1, RARRES1, RARRES2, RBKS, RBM17, RBP1, RBP2, RBP4, RBP5, RECQL, REG1A, REG1B, REG3A, REG3G, REG4, RELT, REN, RET, RETN, REXO2, RFESD, RGMA, RGMB, RIDA, RIGI, RILP, RMDN1, RNASE1, RNASE2, RNASE3, RNASE4, RNASE6, RNASET2, RNPEP, ROBO1, ROBO2, ROR1, ROR2, RPIA, RPN1, RPS6KA1, RRM1, RRM2B, RSPO1, RSPO3, RTBDN, RTN4IP1, RTN4R, RTP4, RWDD1, S100A14, S100A16, S100A2, S100A4, SAA1, SAA2, SAA4, SAMD9L, SAR1A, SARS2, SAT2, SBDS, SCAMP3, SCARA5, SCARB2, SCARF1, SCARF2, SCG3, SCGB1A1, SCGB3A1, SCGB3A2, SCLY, SCO2, SCRN1, SCUBE1, SCUBE3, SDC1, SDCBP2, SDF2, SDF2L1, SDSL, SECTM1, SELE, SELL, SELP, SELPLG, SEMA3C, SEMA3E, SEMA3G, SEMA4A, SEMA4D, SEMA5A, SEMA6B, SEMA7A, SEPSECS, SERPINA1, SERPINA10, SERPINA12, SERPINA3, SERPINA4, SERPINA5, SERPINA9, SERPINB13, SERPINB5, SERPINB8, SERPINB9, SERPINE1, SERPINE2, SERPINF1, SERPINF2, SERPING1, SERPINH1, SESTD1, SETMAR, SEZ6L, SEZ6L2, SF3B4, SFRP1, SFRP4, SFTPA1, SFTPA2, SFTPB, SFTPD, SGK3, SH3BGRL2, SH3BGRL3, SHANK3, SHBG, SHH, SHMT1, SIAE, SIGLEC10, SIGLEC12, SIGLEC14, SIGLEC5, SIGLEC6, SIGLEC7, SIGLEC9, SIRPA, SIRPB1, SIRPG, SIRT3, SKAP1, SLAMF1, SLAMF6, SLAMF7, SLAMF8, SLC16A1, SLC27A4, SLC39A14, SLC39A5, SLITRK1, SLITRK3, SLITRK5, SLITRK6, SLPI, SMAP1, SMOC1, SMOC2, SMPD1, SMPDL3A, SNAP29, SNCA, SNCG, SNPH, SNX1, SNX9, SOD1, SOD3, SORCS2, SORD, SORT1, SOST, SPARCL1, SPATA20, SPHK1, SPHK2, SPINK1, SPINK2, SPINK4, SPINK5, SPINK6, SPINK7, SPINT1, SPINT2, SPINT3, SPOCK1, SPOCK2, SPOCK3, SPON1, SPON2, SPRY2, SRA1, SRGN, SRI, SRL, SSC4D, SSC5D, ST3GAL1, ST3GAL6, ST6GAL1, ST8SIA6, STAMBPL1, STARD5, STIM1, STK4, STX16, SULT1A1, SULT1A3, SULT2A1, SUMF2, SV2A, SVEP1, SWAP70, SYK, SYT11, TAC1, TACSTD2, TAFA5, TAGLN, TAGLN2, TAPBPL, TBC1D17, TBC1D23, TBCB, TBCC, TCEA2, TCL1A, TCN1, TDRKH, TEC, TEK, TEPSIN, TES, TESC, TF, TFF1, TFF2, TFF3, TFPI, TFPI2, TFRC, TGFA, TGFB1, TGFBI, TGFBR3, TGM2, TGM3, TGM4, THBD, THBS2, THBS4, THG1L, THOP1, THPO, THSD1, THY1, TIE1, TIGIT, TIMD4, TIMP3, TIMP4, TINAGL1, TIRAP, TK2, TLE5, TLR3, TMEM106A, TMEM106B, TMEM132A, TMEM132B, TMEM132C, TMEM132D, TMEM190, TMPRSS15, TMPRSS5, TNC, TNFAIP3, TNFAIP6, TNFAIP8, TNFRSF10A, TNFRSF10B, TNFRSF11A, TNFRSF13B, TNFRSF14, TNFRSF17, TNFRSF19, TNFRSF1A, TNFRSF1B, TNFRSF6B, TNFRSF8, TNFRSF9, TNFSF10, TNFSF11, TNFSF12, TNFSF13, TNFSF14, TNFSF8, TNR, TP53I3, TPM4, TPMT, TPPP3, TPSB2, TPST1, TPST2, TRDMT1, TREM2, TREML2, TRIM3, TRIM5, TRIP10, TSG101, TSTD1, TWSG1, TXNDC15, TXNL4B, TYMP, TYRO3, UBASH3B, UBE2F, UBXN2B, UCMA, UGDH, UGT1A6, ULK3, UMOD, UNC45A, UNC5C, UNC5D, UPP1, UROD, UROS, USP15, UST, VAMP5, VASH1, VASN, VAT1, VAV1, VCAM1, VCAN, VEGFA, VEGFC, VIM, VIT, VMO1, VNN2, VOPP1, VPS26A, VSIR, VSTM1, VSTM2L, VTCN1, VTN, VWA1, VWA2, WARS1, WASF1, WASF3, WFDC1, WFDC2, WFIKKN1, WFIKKN2, WIF1, WWOX, WWP2, XCL1, XCL2, XXYLT1, YWHAB, ZBTB16, ZG16B, ZYX
Column: 12959_2025_738_MOESM4_ESM.xlsx-Sheet1-Protein

Paper: PMC12093625
